Paper: PMC4467391
Gene lists read by software from the paper's tables and supplementary files (Rummagene). Names were converted to human gene symbols, whatever the organism studied; row order is not kept.

Column: oncotarget-06-5634-s004.xlsx-Supplementary_Table_5-Supplementary_Table_5_Genes_affected_by_copy_number_gain_events_exclusive_to_the_asynchronous_metastasis
Caption: Copy number discordant genes between the primary tumor and the metastasis are listet in **Supplementary Tables 5**
Genes (803): AANAT, ABCA10, ABCA5, ABCA6, ABCA8, ABCA9, ABCC3, ABRA, ACE, ACOX1, ACSF2, ACTG1, ADHFE1, AFF2, AFMID, AGAP2, AKAP1, AKAP12, AKAP4, ALG12, ALKAL1, ALYREF, AMZ2, ANAPC11, ANGPT1, ANKFN1, ANKRD40, ANKRD40CL, ANKRD46, APOH, APPBP2, ARAF, ARFGEF1, ARHGDIA, ARHGEF25, ARL16, ARMC7, ARSG, ASPSCR1, ASXL1, ATP5PD, ATP6V1C1, ATP6V1H, AVIL, AXIN2, AZIN1, B4GALNT1, BAALC, BAHCC1, BAIAP2, BCAS3, BCL2L1, BIRC5, BMP15, BPIFA1, BPIFA2, BPIFA3, BPIFB1, BPIFB2, BPIFB3, BPIFB4, BPIFB6, BPTF, BRD1, BRIP1, BRSK1, BTBD17, C17orf58, C17orf67, C1QTNF1, C20orf203, C8orf44-SGK3, CA10, CA4, CACNA1F, CACNA1G, CACNG1, CACNG4, CACNG5, CACNG6, CACNG7, CACNG8, CANT1, CARD14, CASKIN2, CBX1, CBX2, CBX4, CBX8, CCDC106, CCDC120, CCDC137, CCDC170, CCDC182, CCDC22, CCDC40, CCDC47, CCDC57, CCM2L, CCNB3, CD300A, CD300C, CD300E, CD300LB, CD300LD, CD300LF, CD7, CD79B, CD99L2, CDC42EP4, CDC42EP5, CDK16, CDK3, CDK4, CDK5RAP3, CDR2L, CELSR1, CEP112, CEP95, CERK, CFP, CHAD, CHCT1, CHMP6, CHST7, CLCN5, CLTC, CLXN, CNGA2, CNOT3, COG1, COIL, COL1A1, COMMD7, COPS5, COPZ2, COX11, COX4I2, COX6B2, COX6C, CPA6, CPSF4L, CRELD2, CSH1, CSH2, CSHL1, CSNK1D, CSPP1, CTDSP2, CTHRC1, CUEDC1, CYB561, CYBC1, CYGB, CYP27B1, CYTH1, DCAF13, DCAF7, DCPH1, DCSTAMP, DCTN2, DCXR, DDX42, DDX5, DEFB116, DEFB118, DEFB119, DEFB121, DEFB123, DEFB124, DGKE, DGKK, DHX40, DIPK2B, DLX3, DLX4, DNAAF3, DNAH17, DNAI2, DNMT3B, DPRX, DPYS, DTX3, DUS1L, DUSP15, DUSP21, DYNLL2, EBAG9, EBP, EEF1AKMT3, EFCAB3, EFHC2, EIF3E, EIF4A3, ELK1, EMC2, EME1, ENDOV, ENGASE, ENPP7, ENY2, EOLA1, EOLA2, EPN1, EPN3, EPS8L1, EPX, ERAS, ERLN, ERN1, ESR1, EVPL, EXOC7, FAAP100, FADS6, FAM117A, FAM120C, FAM156A, FAM156B, FAM20A, FASN, FATE1, FBF1, FBXO43, FCAR, FDXR, FIZ1, FMR1, FMR1NB, FN3K, FN3KRP, FOXJ1, FOXK2, FOXP3, FOXS1, FSCN2, FTSJ1, FTSJ3, FUNDC1, FZD6, GAA, GABRA3, GABRE, GAGE1, GAGE10, GAGE12B, GAGE12C, GAGE12D, GAGE12E, GAGE12F, GAGE12G, GAGE12H, GAGE12I, GAGE12J, GAGE13, GAGE2A, GAGE2B, GAGE2C, GAGE2D, GAGE2E, GAGE4, GAGE5, GAGE6, GAGE7, GAGE8, GALK1, GALP, GALR2, GARIN5B, GATA1, GCGR, GDPD1, GGA3, GH1, GH2, GLOD5, GNA13, GP6, GPKOW, GPR142, GPR173, GPR50, GPRC5C, GPS1, GRAMD4, GRB2, GRHL2, GRIN2C, GRIPAP1, GTSE1, H3-3B, HCK, HDAC6, HEATR6, HELZ, HEXD, HGS, HID1, HLF, HM13, HMGB3, HSD17B10, HSF5, HSFX1, HSFX2, HSPBP1, HUWE1, ICAM2, ID1, IDS, IL11, IL17REL, IL40, INTS2, IQSEC2, ISOC2, ITGA3, ITGB4, JADE3, JMJD6, JPT1, KAT7, KCND1, KCNH6, KCNJ16, KCNJ2, KCNV1, KCTD2, KDM5C, KDM6A, KIF19, KIF2B, KIF3B, KIF5A, KIR2DL1, KIR2DL3, KIR2DL4, KIR2DS4, KIR3DL1, KIR3DL2, KIR3DL3, KLF10, KMT5C, KPNA2, KRABD4, LAIR1, LAIR2, LENG1, LENG8, LENG9, LGALS3BP, LILRA1, LILRA2, LILRA3, LILRA4, LILRA5, LILRA6, LILRB1, LILRB2, LILRB3, LILRB4, LILRB5, LIMD2, LLGL2, LMTK1, LOC100533997, LPO, LRP12, LRRC37A3, LRRC45, LRRC59, LUC7L3, LYPLA1, LYPLAL1, MAFG, MAGEA10, MAGEA11, MAGEA4, MAGEA8, MAGEA9, MAGEA9B, MAGED4, MAGED4B, MAGIX, MAMLD1, MAOA, MAOB, MAP2K6, MAP3K3, MAPRE1, MARCHF10, MARCHF9, MBOAT7, MBTD1, MCMDC2, MCRIP1, MCTS2, MED13, METRNL, METTL1, METTL23, METTL2A, MFSD11, MGAT5B, MIF4GD, MILR1, MKS1, MLC1, MMD, MOV10L1, MPO, MRC2, MRPL12, MRPL15, MRPL27, MRPL38, MRPL58, MRPS23, MRPS7, MSI2, MTHFD1L, MTM1, MTMR1, MTMR4, MTNAP1, MXRA7, MYADM, MYADML2, MYBL1, MYCBPAP, MYLK2, MYO15B, NACA2, NARF, NAT14, NAT9, NCALD, NCR1, NDP, NDUFA3, NDUFAF8, NDUFB11, NFE2L1, NGFR, NHERF1, NLRP11, NLRP12, NLRP13, NLRP2, NLRP4, NLRP5, NLRP7, NLRP8, NLRP9, NME1, NME1-NME2, NME2, NOG, NOL11, NOL4L, NOTUM, NPB, NPBWR1, NPLOC4, NPTX1, NT5C, NUDCD1, NUDT10, NUP85, NXPH3, ODF1, OGFOD3, OPRK1, OR4D1, OR4D2, OS9, OSCAR, OTOP2, OTOP3, OTUD5, OXLD1, OXR1, P4HB, PABPC1, PAGE1, PAGE4, PANX2, PASD1, PCSK1N, PCTP, PCYT2, PDE6G, PDK2, PDRG1, PECAM1, PGS1, PHB1, PHF8, PIM2, PIM3, PIP4K2C, PITPNC1, PKHD1L1, PLAGL2, PLEKHG1, PLP2, POFUT1, POLG2, POLR2K, PORCN, PPDPFL, PPM1D, PPM1E, PPP1R12C, PPP1R27, PPP1R3F, PPP1R42, PPP1R9B, PPP6R1, PQBP1, PRAF2, PRCD, PRICKLE3, PRKAR1A, PRKCA, PRKCG, PRPF31, PRPSAP1, PRR11, PRR29, PRRG3, PSMC5, PSMD12, PTPRH, PTRH2, PVALEF, PXDNL, PYCR1, QRICH2, QTGAL, RAB37, RAB40B, RAC3, RAD51C, RB1CC1, RBFOX3, RBM10, RBM3, RDH13, RECQL5, REM1, RFNG, RFPL4A, RFPL4AL1, RGN, RGS20, RGS22, RGS9, RHBDF2, RIBC1, RIMS2, RMND1, RNF157, RNF19A, RNF213, RNF43, RNFT1, RP2, RPL28, RPL38, RPS6KB1, RPS9, RPTOR, RRM2B, RRP15, RSAD1, RSPO2, SAMD14, SAP30BP, SBK2, SBK3, SCN4A, SCPEP1, SDK2, SEC14L1, SECTM1, SELENOO, SEPTIN4, SGCA, SGK3, SGSH, SHISA7, SHROOM4, SIRT7, SKA2, SKAP1, SLC16A3, SLC16A5, SLC16A6, SLC25A10, SLC25A19, SLC25A32, SLC26A11, SLC35A2, SLC35B1, SLC38A10, SLC38A12, SLC38A5, SLC39A11, SLC9A7, SLITRK4, SMARCD2, SMC1A, SMG8, SMIM5, SMURF2, SNAI2, SNTG1, SNX11, SNX31, SOCS3, SOX17, SOX9, SPACA5, SPACA5B, SPAG1, SPAG9, SPANXN1, SPANXN2, SPANXN3, SPANXN5, SPATA20, SPHK1, SPOP, SRP68, SRSF1, SRSF2, SSC5D, SSTR2, SSX1, SSX2, SSX2B, SSX3, SSX4, SSX4B, SSX5, SSX7, ST6GALNAC1, ST6GALNAC2, STRADA, STXBP4, SUMO2, SUN5, SUPT4H1, SUV39H1, SYBU, SYN1, SYNE1, SYNGR2, SYP, SYT5, TAC4, TACO1, TAFA5, TANC2, TARM1, TBC1D16, TBC1D22A, TBC1D25, TBCD, TBX2, TBX4, TCEA1, TCF24, TEN1, TEPSIN, TEX14, TEX19, TEX2, TFE3, TFPT, TGFB2, TIMM17B, TIMP1, TIMP2, TK1, TLK2, TM9SF4, TMC4, TMC6, TMC8, TMEM100, TMEM150B, TMEM185A, TMEM190, TMEM235, TMEM238, TMEM74, TMEM86B, TMEM92, TMEM94, TNNI3, TNNT1, TNRC6C, TOB1, TOM1L1, TPX2, TRABD, TRHR, TRIM25, TRIM37, TRIM47, TRIM65, TRMU, TSEN34, TSEN54, TSFM, TSPAN10, TSPAN31, TSPOAP1, TSPYL2, TTC38, TTLL9, TTYH1, TTYH2, TUBD1, U2AF2, UBA1, UBALD2, UBE2NL, UBE2O, UBE2S, UBR5, UNC13D, UNK, USH1G, USP11, USP27X, USP32, USP36, UTP18, UTS2R, UXT, VCF1, VCPIP1, VEZF1, VMA21, VMP1, VN1R2, VN1R4, VPS13B, VSTM1, VXN, WAS, WBP2, WDR13, WDR45, WDR45B, WFIKKN2, WIPI1, WNK3, XAGE1A, XAGE1B, XAGE2, XAGE3, XAGE5, XKR7, XYLT2, YPEL2, YWHAZ, ZACN, ZBED4, ZBTB2, ZFPM2, ZNF157, ZNF182, ZNF331, ZNF347, ZNF41, ZNF444, ZNF524, ZNF525, ZNF579, ZNF580, ZNF581, ZNF628, ZNF630, ZNF652, ZNF665, ZNF674, ZNF677, ZNF706, ZNF750, ZNF761, ZNF765, ZNF784, ZNF787, ZNF81, ZNF813, ZNF845, ZNF865, ZSCAN5A, ZSCAN5B

Column: oncotarget-06-5634-s003.xlsx-Supplementary_Table_4-Gene
Caption: Figure 3. Nucleotide changes, amino acid changes and functional prediction scores are displayed in **Supplementary Table 4**
Genes (62): ACTG2, AGAP6, ANKRD28, ARID1B, ASH1L, BPIFC, C6orf52, CNOT4, CNTN5, CYP3A43, DACH2, DENND6A, DOCK6, DRP2, EIF2D, EXOC3L1, FAT4, FHOD3, FKBP15, GPAT2, GRK6, HFM1, HHIPL2, KCNQ2, LBX1, LOXL3, LRRC52, MACO1, MAN1B1, MOSPD2, MUC12, MYLK, NBAS, NLK, NPAS2, NYNRIN, OR1K1, OR9K2, PAPPA, PCDHGA9, PER1, PITPNM2, PLAA, POM121L12, PRAF2, S100A5, SHANK3, SLC16A6, SLCO5A1, SMG6, SPATC1, TLE4, TMTC1, TP53, VCAN, WASHC4, WDFY4, XKR4, ZBBX, ZDHHC9, ZNF716, ZNFX1
